Source: Rummagene, which extracts columns of genes from supplementary tables. Genes are given as human symbols even where the study used another organism, and not in the table's order.

Genes (145): MAPK9, BAP1, GCH1, ACO1, BECN1, OTUB1, MAPK1, PML, HILPDA, PRDX6, NQO1, FBXW7, BACH1, HSPA5, MTDH, MAPK8, SLC38A1, WIPI2, HIF1A, SNX4, ACSL4, DNAJB6, KEAP1, ISCU, SAT1, SLC40A1, CDO1, EGLN2, CYBB, RPL8, ALOX12B, ELAVL1, ATG13, ACSL3, FADS2, SCD, GCLC, CHMP6, FH, TFRC, TP63, ATP5MC3, LAMP2, PIK3CA, CD44, ULK2, ALOX12, FANCD2, HRAS, BID, BMAL1, ATG7, ZFP36, IREB2, LONP1, RB1, MUC1, ALOX15, HSF1, PRKAA1, PRKAA2, GOT1, EMC2, AKR1C3, EPAS1, BRD4, SQSTM1, CAV1, HMOX1, ATG5, MAPK14, CDKN1A, GABARAPL2, EGFR, SCP2, ABCC1, CS, CISD1, TNFAIP3, STAT3, LPCAT3, MAP1LC3A, AKR1C1, GABARAPL1, CHAC1, SESN2, ATG3, PHKG2, ALOX5, HMGB1, NF2, NOX1, SLC7A11, ATM, HSPB1, SRC, SLC3A2, CHMP5, WIPI1, CDKN2A, FTH1, DUOX1, ATG4D, MTOR, TLR4, PANX1, KRAS, AIFM2, PEBP1, HELLS, SLC1A5, NCOA4, MAPK3, ATF4, ENPP2, YY1AP1, PGD, SOCS1, CISD2, ZEB1, PLIN2, ATF3, LPIN1, ACSF2, NFE2L2, IDH1, TF, NFS1, JUN, TMBIM4, ANO6, G6PD, ACVR1B, ALOX15B, VDAC2, SIRT1, NRAS, ATG16L1, CBS, TGFBR1, ULK1, GPX4, MT1G, DPP4, PROM2
Column: 12885_2022_9876_MOESM7_ESM.xlsx-corResult-Fergene
Caption: coefficient > 0.30 and P < 0.001 in 495 patients with PCa (Supplemental Table **2**)  Additional file 7: Supplemental Table 2. A total of 669 frlncRNAs were identified by Pearson’s correlation analysis in 495 prostate patients with absolute correlation coefficient >0.30 and P < 0.001

Paper: PMC9290257
